Paper: PMC2889141
Source: Rummagene, which extracts columns of genes from supplementary tables. Genes are given as human symbols even where the study used another organism, and not in the table's order.

Column: nihms-109102.nxml--Gene
Caption: markers. Full results from theses tests can be found in Figure 1 and Supplemental **Table 2**  Single marker Association ResultsThe 17 single SNPs associated with ASD with an Empiric P-Value ≤ 0.01 are shown sorted by the strength of association. Marker identifier (‘SNP’), genomic position of Chromosome 17 (‘Position’), Major and Minor Allele Genotypes (‘Maj.’, ‘Min.’), Transmitted versus Non-Transmitted count (‘T:NT’), Odds Ratio, empiric p-value, and gene names (if any) corresponding to each associated marker are listed. The top two markers, associated with ASD at a locally significant level, are highlighted in boldCACNA1GKIF18BDUSP3EPN3SKAP1CACNB1CRHR1
Genes (7): CACNA1G, CACNB1, CRHR1, DUSP3, EPN3, KIF18B, SKAP1
